Paper: PMC13573425
Gene lists read by software from the paper's tables and supplementary files (Rummagene). Names were converted to human gene symbols, whatever the organism studied; row order is not kept.

Column: 12868_2026_1023_MOESM1_ESM.docx-0-Sample_Well_ID
Genes (8): BAG6 C2 C3 C6orf47 DIO2 F2 PLEKHM1 RLN2
